Paper: PMC6639323
Gene lists read by software from the paper's tables and supplementary files (Rummagene). Names were converted to human gene symbols, whatever the organism studied; row order is not kept.

Column: 41467_2019_11107_MOESM7_ESM.xlsx-Table_S4_SMGs-Supplementary_Data_4_Significantly_mutated_genes
Caption: (12/67), BRAF (11/67), NF1 (11/67), KIT (10/67), SF3B1 (8/67), TP53 (6/67), SPRED1 (5/67), ATRX (**4**)  Supplementary Data 4
Genes (10): SF3B1, BRAF, KIT, CHD8, HLA-A, SPRED1, NRAS, NF1, ATRX, TP53

Column: 41467_2019_11107_MOESM8_ESM.xlsx-Table_S5_Fusions-Unnamed_51
Caption: genes CDKN2A, NF1, and PTEN. The SV resulted in 391 predicted fusion events affecting 6**5**  Supplementary Data 5
Genes (316): RUNX1, PAK1, RBM27, MAP4K4, ANKS1B, CHD7, GFOD2, DGKB, OS9, COL19A1, RPRD2, KCNC2, OAZ3, NHSL3, SPAST, ASIC2, PSG5, ADGRB3, HIPK2, CNOT2, GAB2, CFAP68, SNCAIP, HSP90B1, CACNA1B, SYT1, SLC44A3, GNAO1, TOMM70, FSTL5, TBC1D30, PTPRG, ANKH, CALN1, CMBL, KIF5A, TMEM132D, CC2D2A, EXOC4, TMEM79, NCK1, INVS, VAV3, GABRG3, LAYN, KCNK2, LDB2, GDNF, VPS13C, RPS11, KCNH7, DROSHA, SEMA3F, GNG4, NXN, TGS1, IFT56, ESR2, KMT2C, TNR, STPG2, DOCK5, FRAS1, SLC38A10, TNFRSF1B, MLIP, PIGS, ATP8A1, SAXO6, ATP8B4, MGAT4C, RNF169, XKR4, CNTLN, ATG7, MED16, PNOC, SLC35F6, CAPS2, SH3GLB1, NAALADL2, CNOT6L, CALCOCO2, CACNA2D1, CD109, RAB27A, PKN3, PITPNB, MTHFSD, BTF3, SAE1, CFAP299, RYR2, KAZN, CRPPA, PTPRF, ARPP19, AGAP3, MIGA2, BASP1, MTURN, NBEA, INHBA, ZMYM2, ATP10D, BCKDHB, MIER3, ABR, MMP1, LYN, ATG16L1, SLC17A8, SH3GL2, TBC1D14, SREBF1, RBPMS, TIPE3, ANGPTL5, MSTO1, TMTC2, SREBF2, AGPAT1, LPP, DCBLD1, MDM2, FGF12, CNOT1, AMZ1, CSF2RB, SPECC1L, GYS1, SUMF1, SLC2A5, SFRP4, FAM184B, SLC16A7, NDST4, ARMC12, TLE2, AGPS, SLC35E3, MATN2, MAP9, CNTN1, PCSK9, FBXL7, TESPA1, COLGALT2, OSTM1, KHDRBS2, PPA2, TESC, IL15, TAF13, DNAJC10, STK11, FMNL3, RBMS2, GLP2R, CDH9, LRRC69, SPAG16, APBB2, CBX1, KHDRBS3, EPB41L3, USP50, AQP2, POU6F2, GDPD5, MARK2, HOOK3, CNTNAP2, TRPV5, PLPPR1, TENM3, KMT2E, SUGCT, ZNF618, MMP27, ABTB3, SLC1A3, TAFA2, EZH1, ZNF609, MFHAS1, UBE2O, PIP5K1B, MON2, ZNF423, PI4KA, FAIM2, SEMA4D, CPQ, LARS1, TRIM62, SH3D19, HCFC1, CLPTM1L, PKHD1, FAM133B, ADGRL3, DLG2, LGR5, PTPRR, PLEKHG3, PLEKHG4B, VPS36, TOP1, RUFY1, MYO1B, CYP19A1, DPYSL2, E2F7, KCNB2, CCDC6, R3HDM2, DTX1, PLEKHA5, RGL1, TENM4, IARS1, LRRC37A3, RALYL, PDE1C, MTMR7, FCER1A, SWT1, KCTD1, NAV2, WIPF1, SFI1, UBE2QL1, DIP2B, SPATA6, WSCD2, BICD1, PLEKHA8, RAB21, SPMIP11, DDAH1, HERC6, PSME3IP1, TNRC6B, HEYL, GRIA1, RPH3A, SECISBP2L, SCFD2, TSPAN8, NPSR1, ITPR2, DNAI1, PPP2R2B, SATB1, CCDC136, UVRAG, LIN7A, BRAF, LRP5, GARNL3, GNS, HIP1, PRLR, DNAJC21, CSNK1G3, HMG20A, WSCD1, PRSS3, SH3RF1, UBE2N, PRIM2, DNAJC5B, TMEM178B, AP1G1, CHLSN, VWA8, PKD2, BAIAP2L1, LRRC28, AP3B1, USP15, AKAP3, ADGRD1, TARS1, IGHMBP2, CDCA2, ARB2A, MMP16, CCDC91, FOXK2, NGRN, CDH13, LDLRAD4, NIPSNAP2, FARP2, CRK, DENND1B, TMBIM4, AGBL4, HMCN1, RBFOX3, DCAF1, MARCHF9, CAMK4, TMEM123, CTNND2, ULK4, NARS2, KCTD2, ADCY2, POMC, ECE1, PDZD2, JOSD1, MED13L

Column: 41467_2019_11107_MOESM8_ESM.xlsx-Table_S5_Fusions-Unnamed_55; 41467_2019_11107_MOESM8_ESM.xlsx-Table_S5_Fusions-Unnamed_59
Caption: genes CDKN2A, NF1, and PTEN. The SV resulted in 391 predicted fusion events affecting 6**5**  Supplementary Data 5
Genes (318): MDGA1, SNTG1, PHACTR3, HEXD, RAB21, SLC6A11, TPM3, RGS7, YWHAE, HDAC9, NDUFC2-KCTD14, VPS37A, MIP, TENM4, ALKBH5, RASSF3, STON2, ZNF385A, COL21A1, LMLN, NCOA2, SEMA5A, VPS13C, LIFR, SPTAN1, IFT81, RBMS3, GATAD2B, ATG10, BABAM2, CEP164, SGCZ, EPC2, SPTB, TRAPPC9, RAI14, CES5A, TXNRD1, R3HDM2, KCNIP1, VWC2L, LRP1, MYRFL, TSPAN8, LAMC1, KCNC2, IGHMBP2, HUNK, SPAG9, ADGRD1, HDC, CRAT, TMPRSS12, TOX4, TERF2, ACTB, GAS2, NPR3, TAFA2, ELK3, PPM1H, CHD4, ATP8B4, PLXNA4, C12orf75, PSG4, BOC, NUP107, HNRNPA1, DOCK5, NARS2, KPNA6, THAP2, ARHGAP28, CDH23, ULK2, TOP3A, SLC6A15, AP1G1, PSPH, NOS1, SLA2, CTTN, DST, CPM, PIWIL2, ITPR1, MCC, GALNT9, PITPNM2, TLE2, WWC2, TRIO, MED13L, GBX1, PLXNC1, PCM1, DOLPP1, FYB1, SLC8B1, ADAMTS19, ESRRG, SDK2, MYO7A, STAMBP, PLPPR1, SLC35G2, BCAR1, CCDC136, KIAA1328, SHROOM2, GRM3, MIER1, PSD3, RNF213, CCT5, ZFAND6, SLC6A13, ADGRL3, RAP1GAP, EIF3H, PTPRN2, MYO10, LNP1, RANBP3L, GFRA2, SREBF1, EP400, DLGAP1, RPAP2, ONECUT3, KLHL22, DPH5, SHISAL1, DROSHA, SORCS2, ARHGEF28, FRS2, TRPC6, AFF4, ST3GAL3, PSMG2, HECW1, EXOC7, TAOK3, LYSMD2, ADGRB3, SUB1, SLC27A2, LRRIQ1, CIT, COPS3, ANKS1A, CES4A, ZNRF3, UVRAG, INTS6, SYT1, DRC8, SLC47A2, LRRC28, DAB2IP, CNOT2, LIMCH1, MEOX2, DOT1L, FAABTP, CORIN, YAP1, SHANK2, DCC, INPP4B, FRMD5, ANKS1B, SEC63, NAF1, EFNA5, PEX1, ADGRE1, DCUN1D5, SPATA22, SKAP1, VPS13B, RBFOX1, AGBL3, LIPI, AMPH, NR2C1, ADAMTSL1, RP1L1, DCHS2, CACNA2D1, CLDN11, SPECC1, HELZ, C1QTNF7, NADK2, MYO5C, AP2S1, IKZF4, RANBP3, LRRTM4, C7, SBSPON, MYH9, SVOP, INSR, DTX3, FBXW10, CXADR, TMEM132C, POLR3B, MSANTD3, POLRMT, USP8, LARGE1, PRIM2, ANGPTL5, MYO1E, TRIM65, CHST11, SIK2, SH3BP1, SLC44A5, TACR3, COL25A1, TBC1D16, CCSER1, ACSL6, FOXP2, SLC16A7, USP42, YARS1, IRAK3, TGS1, RARG, CCDC178, AGAP3, MPND, UBAP2, HERPUD2, TBC1D23, CFAP54, GALK2, MLIP, SFSWAP, TRPV5, FAF1, USP35, ARHGAP24, GABPB1, HES7, EBF2, NLRP1, GRB2, GKAP1, SWT1, GDPGP1, OS9, ERBB4, PPFIA2, VEPH1, ITSN2, NSMCE1, RASA3, ANK3, MARCHF9, RAI1, PPP2R2B, CAMTA1, ADCY2, WDR59, KIF5A, BCAT2, USP40, USP12, KIAA1958, STIP1, ELOVL6, HECTD4, PPP1R12A, BMP1, SUMF1, MAML3, EYA2, PDE6B, SAMD12, MON2, GRIK4, ZNRF2, TK1, TRHDE, HIPK2, MAP2K5, SECISBP2, RGL1, LIMK2, LARP4, TAX1BP1, RBM6, ZFC3H1, CDC14A, DDX39B, ARHGAP9, CBX5, BATF2, MS4A14, CSNK1G2, WDR70, BDP1, SORL1, GRXCR1, PTPRR, ATP2A3, PITPNA, FSD1L, NPAS3, CPVL

Column: 41467_2019_11107_MOESM8_ESM.xlsx-Table_S5_Fusions-Unnamed_58
Caption: genes CDKN2A, NF1, and PTEN. The SV resulted in 391 predicted fusion events affecting 6**5**  Supplementary Data 5
Genes (318): XKR4, DCBLD1, PAK1, NXN, DROSHA, LDB2, CRPPA, UVRAG, SLC16A7, TENM4, DDAH1, MED16, CAMK4, WIPF1, ATP8A1, GDPD5, WSCD1, GFOD2, SUGCT, AMZ1, CD109, SLC35E3, LGR5, ZNF618, FRAS1, AGPAT1, HMCN1, MAP4K4, TNR, TRIM62, CMBL, CHD7, KCNH7, APBB2, ZNF609, ABTB3, PLEKHA8, ARB2A, LYN, MGAT4C, COLGALT2, HSP90B1, RYR2, MTURN, MYO1B, PTPRF, STPG2, SH3RF1, GAB2, KIF5A, OAZ3, PKHD1, KCNK2, RPRD2, RBFOX3, POU6F2, SH3D19, OS9, SWT1, JOSD1, CNTN1, SYT1, TARS1, INHBA, UBE2O, LRRC69, DIP2B, ANKS1B, SAXO6, INVS, RPH3A, ADCY2, RBM27, ARPP19, TOMM70, CNOT1, GABRG3, CSF2RB, RALYL, AKAP3, ADGRD1, MIGA2, DENND1B, CACNA1B, LRP5, ZNF423, ATP8B4, GNG4, CDH9, SATB1, NHSL3, CFAP68, E2F7, MMP27, NBEA, LPP, RUFY1, ARMC12, AQP2, ECE1, USP50, CCDC6, TMBIM4, ATP10D, UBE2QL1, GDNF, ULK4, SEMA4D, RBMS2, NARS2, FOXK2, ATG7, TOP1, PNOC, CCDC136, CCDC91, GNAO1, TAF13, TIPE3, IGHMBP2, DTX1, MMP16, TBC1D14, CHN2, PLPPR1, MATN2, TMEM123, RBPMS, PSG5, CDH13, FSTL5, RAB21, CALN1, LAYN, NCK1, ATG16L1, RPS11, AP3B1, DPYSL2, LDLRAD4, TAFA2, SLC17A8, SLC2A5, PRSS3, ZMYM2, SFI1, RUNX1, KCTD1, AGPS, HEYL, AGBL4, SPAST, FAIM2, AGAP3, PKN3, TNRC6B, HIP1, LARS1, ESR2, VPS13C, MON2, LIN7A, TMEM178B, IFT56, BCKDHB, HIPK2, GRIA1, PSME3IP1, NGRN, NPSR1, BRAF, MARCHF9, RFLNA, MSTO1, IARS1, CPQ, VAV3, NAV2, SPATA6, CNTLN, DCAF1, MTHFSD, ANGPTL5, USP15, PDZD2, CC2D2A, PIP5K1B, SECISBP2L, LRRC28, DLG2, CLPTM1L, RNF169, OSTM1, PLEKHG4B, KMT2C, MIER3, ITPR2, GNS, TGS1, KMT2E, SLC44A3, RGL1, ADGRL3, SPMIP11, NIPSNAP2, KAZN, SH3GL2, PRIM2, SLC1A3, SPECC1L, PIGS, TMEM132D, NAALADL2, SUMF1, DNAJC21, BTF3, SCFD2, SFRP4, MLIP, COL19A1, DGKB, SPAG16, SREBF2, FAM133B, EZH1, SLC38A10, VWA8, FCER1A, FMNL3, TNFRSF1B, WSCD2, POMC, CALCOCO2, PKD2, SH3GLB1, TBC1D30, TMEM79, CTNND2, PI4KA, MED13L, PRLR, HMG20A, FAM184B, PCSK9, MTMR7, VPS36, CFAP299, CBX1, DNAJC10, ANKH, HCFC1, MDM2, FARP2, FBXL7, PLEKHG3, MFHAS1, NDST4, DNAJC5B, AP1G1, KCTD2, EXOC4, MAP9, GLP2R, CYP19A1, CACNA2D1, CDCA2, PPA2, GARNL3, PLEKHA5, ADGRB3, R3HDM2, TLE2, DNAI1, PDE1C, PTPRR, DOCK5, UBE2N, HERC6, TESC, PITPNB, HOOK3, SLC35F6, STK11, SAE1, EPB41L3, CNOT6L, CAPS2, KHDRBS3, KCNB2, MMP1, ABR, GYS1, BAIAP2L1, BICD1, TMTC2, CRK, CNTNAP2, TESPA1, ASIC2, TENM3, FGF12, SEMA3F, CSNK1G3, BASP1, IL15, RAB27A, SNCAIP, LRRC37A3, PPP2R2B, PTPRG, CHLSN, SREBF1, CNOT2, TSPAN8, TRPV5, KCNC2, MARK2, KHDRBS2

Column: 41467_2019_11107_MOESM8_ESM.xlsx-Table_S5_Fusions-Unnamed_66
Caption: genes CDKN2A, NF1, and PTEN. The SV resulted in 391 predicted fusion events affecting 6**5**  Supplementary Data 5
Genes (113): OAZ3, SH3GLB1, SEMA3F, KAZN, GPR137, TARS1, C1orf141, CHD7, PLEKHA5, ST7, ARPP19, RPH3A, CNOT2, MARK2, KMT2E, INHBA, LPP, TSPAN8, CAPS2, RALYL, MGAT4C, SYT1, PDZD2, FCER1A, PAK1, DDAH1, IL15, SLC35F6, TMBIM4, PSME3IP1, MTHFSD, NBEA, TMEM123, GNG4, LDLRAD4, MLIP, FBXL7, GNAO1, CS, RNASE11, TNR, SREBF1, SLC16A7, PNOC, FMNL3, PPP2R2B, ANKS1B, RBMS2, NARS2, GAB2, SFRP4, CSF2RB, CCDC91, NAALADL2, CPQ, GFOD2, SLC2A5, WSCD2, POMC, CMBL, SPATA22, AMZ1, RFLNA, SPECC1L, INVS, OSTM1, APBB2, CACNA1B, MATN2, IARS1, ADGRL3, CDH9, HMG20A, SNCAIP, TLE2, PLPPR1, DNAJC5B, RBPMS, CNOT1, STAC3, PRLR, FGF12, MYO1B, KCTD1, FRAS1, CBX1, LRP5, EPDR1, RBFOX3, CTNND2, PMEL, MRPS28, LRRC37A3, TENM4, P3H3, WSCD1, PRSS3, EPB41L3, KCTD2, CCDC136, WIPF1, DDX19B, BASP1, ATF7, RAB27A, LAYN, TAFA2, AGAP3, MSH6, NIPSNAP2, LNX1, UBE2N, NCK1

Column: 41467_2019_11107_MOESM8_ESM.xlsx-Table_S5_Fusions-Unnamed_67
Caption: genes CDKN2A, NF1, and PTEN. The SV resulted in 391 predicted fusion events affecting 6**5**  Supplementary Data 5
Genes (90): KCTD4, BDP1, LIFR, CES5A, LARP4, HECW1, FYB1, DAB2IP, LIMCH1, NARS2, LYSMD2, LIMK2, PSG4, DPH5, FRS2, FRMD5, GDPGP1, TLE2, SPATA22, SREBF1, NSMCE1, ACTB, INTS6, SLC16A7, MARCHF9, DAP3, ALKBH5, PCM1, EPDR1, FAABTP, SLC6A15, KPNA6, MDGA1, HEXD, TLN2, SEMA5A, INPP4B, HDAC9, ATP2A3, DST, TRPV5, HECTD4, ITSN2, SECISBP2, R3HDM2, MSANTD3, RBM6, ZNF385A, SUB1, RBFOX1, TAFA2, KCTD14, UVRAG, DCC, CHST11, SYT1, TSPAN8, DDX39B, PSMG2, ZFAND6, NADK2, RARG, SLC44A5, ESRRG, WWC2, RFX4, EPC2, ATF7, KLHL22, RANBP3, KIAA1328, ZNRF3, PPP1R12A, DLGAP1, AP1G1, CNOT2, GABPB1, POLR3B, KIAA1958, SLC35G2, ANGPTL5, IKZF4, ADGRL3, TOP3A, MYH9, BCAR1, LNX1, EIF3H, YWHAE, TBC1D16
